Gene lists read by software from the paper's tables and supplementary files (Rummagene). Names were converted to human gene symbols, whatever the organism studied; row order is not kept.

Genes (15): ABL1, ALK, AR, BRD4, BRD9, BTK, CDK9, EGFR, FKBP1A, FLT3, MET, PDE4A, RIPK2, TBK1, TRIM24
Column: main.nxml--Target
Caption: small-molecule PROTACs have been reported, and many of these reported PROTACs showed nanomolar potency (**Table 1**)  Components and properties of most small-molecule PROTACs reported since 2015DmaxERαBCR-ABLBRD4PDE4GFP-HaloTag7ERRαRIPK2c-ABLc-ABL & BCR-ABLBRD2/3/4>90%FKBP12TBK1BRD9Wild-type EGFR736.1 nM<100 nMExon 19 del EGFR22.3 nMEGFRc-MetSirt2CDK9FLT3BTKALKARTRIM24Wild-type BTK14.9 nM

Paper: PMC6197674
